Paper: PMC7058176
Source: Rummagene, which extracts columns of genes from supplementary tables. Genes are given as human symbols even where the study used another organism, and not in the table's order.

Column: v1.xml-Cáceres-del-Carpio_Table_1-Gene_Symbol
Genes (8): GPX3, VEGFA, BAX, IL18, PGF, SOD2, HIF1A, BCL2L13
